Paper: PMC5048645
Gene lists read by software from the paper's tables and supplementary files (Rummagene). Names were converted to human gene symbols, whatever the organism studied; row order is not kept.

Column: 13058_2016_Article_758.nxml--Symbol
Caption: non-carrier tumors. All of these had higher expression in the p.I157T carrier tumors (Table **4**)  Differentially expressed genes in breast tumors of p.I157T carriers when compared to non-carrier tumorsCYP4F8COL5A1COL6A2CPXM1COL1A1ANGPTL2PCOLCESSC5DOLFML2BGPR162HTRA1NREPCOL1A2MMP23BC1QTNF5SPARCKLK4COL6A1COL16A1COL5A2THY1
Genes (21): ANGPTL2 C1QTNF5 COL16A1 COL1A1 COL1A2 COL5A1 COL5A2 COL6A1 COL6A2 CPXM1 CYP4F8 GPR162 HTRA1 KLK4 MMP23B NREP OLFML2B PCOLCE SPARC SSC5D THY1
